Paper: PMC7065955
Source: Rummagene, which extracts columns of genes from supplementary tables. Genes are given as human symbols even where the study used another organism, and not in the table's order.

Column: NIHMS1546836-supplement-sup_tables.xls-Supp_Table_5-Human_SFARI_Genes-gene_symbol
Caption: rates across these varied models and tissue sources (Fig. 1d, Extended Data Fig. 2, **Supplementary Table 1**)
Genes (190): ACY1, AHDC1, AHI1, AMBRA1, ANK2, ARHGAP32, ARHGAP33, ARID1B, ARNT2, ASTN2, BCAS1, BCL11A, BCL2, BCORL1, BIN1, BRAF, CACNA1B, CACNA1C, CACNA1D, CACNA1G, CACNA1H, CADPS2, CCNG1, CDC42BPB, CDH13, CDH8, CELF4, CELF6, CHD3, CHD5, CHD8, CHRNB3, CLASP1, CMIP, CNR1, CNTN6, CNTNAP4, CREBBP, CSMD1, CTNNA2, CTNNB1, CTNND2, CUL7, CYP27A1, DAB1, DEAF1, DMD, DNAH10, DOCK10, DSCAM, DYRK1A, EP400, EPC2, ERMN, EXT1, FEZF2, FOXP1, FOXP2, GABRA1, GABRB1, GABRG3, GAN, GAP43, GDA, GLRA2, GNA14, GPR37, GPR85, GRID1, GRID2, GRIK3, GRIK5, GRPR, GSK3B, GSN, HCFC1, HDAC6, HIVEP3, HTR3A, INTS6, ITGB7, KAT6A, KATNAL2, KCNB1, KCND3, KCNQ2, KCNT1, KDM5B, KDM5C, KIF5C, KMT2A, KMT2E, MAGED1, MAL, MAP2, MARK1, MBD5, MC4R, MDGA2, MECP2, MED12, MED13L, MET, MNT, MRTFB, MYH10, MYT1L, NAA15, NEFL, NEGR1, NELL1, NF1, NFE2L3, NFIB, NFIX, NLGN1, NLGN2, NLGN3, NOS1AP, NPAS2, NR1D1, NR2F1, NRCAM, NRG1, NTRK2, NUAK1, OCRL, OPHN1, OTX1, OXTR, P2RX4, PACS1, PACS2, PBX1, PCDH15, PCDH8, PDE1C, PDZD4, PHF2, PHF21A, PHF8, PHRF1, PLPPR4, PLXNA3, POGZ, POU3F2, PPM1D, PSD3, PTK7, PTPRT, PVALB, RAPGEF4, REEP3, RLIM, SETD5, SETDB1, SF3B1, SHANK2, SLC38A10, SLC4A10, SLC7A3, SRRM4, STXBP1, STXBP5, SYN3, SYNGAP1, SYT1, TANC2, TAOK2, TBC1D23, TBL1X, TBR1, TBX1, TCF20, TCF4, TDO2, TET2, TGM3, TRAPPC9, TRIO, TRIP12, TRPC6, TSC1, UBR5, UNC79, UNC80, USP7, WDR26, ZBTB16, ZMYND11

Column: NIHMS1546836-supplement-sup_tables.xls-Supp_Table_5-Human_SFARI_Genes-hsapien_homolog
Caption: rates across these varied models and tissue sources (Fig. 1d, Extended Data Fig. 2, **Supplementary Table 1**)
Genes (189): ACY1, AHDC1, AHI1, AMBRA1, ANK2, ARHGAP32, ARHGAP33, ARID1B, ARNT2, ASTN2, BCAS1, BCL11A, BCL2, BCORL1, BIN1, BRAF, CACNA1B, CACNA1C, CACNA1D, CACNA1G, CACNA1H, CADPS2, CCNG1, CDC42BPB, CDH13, CDH8, CELF4, CELF6, CHD3, CHD5, CHD8, CHRNB3, CLASP1, CMIP, CNR1, CNTN6, CNTNAP4, CREBBP, CSMD1, CTNNA2, CTNNB1, CTNND2, CUL7, CYP27A1, DAB1, DEAF1, DMD, DNAH10, DOCK10, DSCAM, DYRK1A, EP400, EPC2, ERMN, EXT1, FEZF2, FOXP2, GABRA1, GABRB1, GABRG3, GAN, GAP43, GDA, GLRA2, GNA14, GPR37, GPR85, GRID1, GRID2, GRIK3, GRIK5, GRPR, GSK3B, GSN, HCFC1, HDAC6, HIVEP3, HTR3A, INTS6, ITGB7, KAT6A, KATNAL2, KCNB1, KCND3, KCNQ2, KCNT1, KDM5B, KDM5C, KIF5C, KMT2A, KMT2E, MAGED1, MAL, MAP2, MARK1, MBD5, MC4R, MDGA2, MECP2, MED12, MED13L, MET, MNT, MRTFB, MYH10, MYT1L, NAA15, NEFL, NEGR1, NELL1, NF1, NFE2L3, NFIB, NFIX, NLGN1, NLGN2, NLGN3, NOS1AP, NPAS2, NR1D1, NR2F1, NRCAM, NRG1, NTRK2, NUAK1, OCRL, OPHN1, OTX1, OXTR, P2RX4, PACS1, PACS2, PBX1, PCDH15, PCDH8, PDE1C, PDZD4, PHF2, PHF21A, PHF8, PHRF1, PLPPR4, PLXNA3, POGZ, POU3F2, PPM1D, PSD3, PTK7, PTPRT, PVALB, RAPGEF4, REEP3, RLIM, SETD5, SETDB1, SF3B1, SHANK2, SLC38A10, SLC4A10, SLC7A3, SRRM4, STXBP1, STXBP5, SYN3, SYNGAP1, SYT1, TANC2, TAOK2, TBC1D23, TBL1X, TBR1, TBX1, TCF20, TCF4, TDO2, TET2, TGM3, TRAPPC9, TRIO, TRIP12, TRPC6, TSC1, UBR5, UNC79, UNC80, USP7, WDR26, ZBTB16, ZMYND11

Column: NIHMS1546836-supplement-sup_tables.xls-Supp_Table_5-Mouse_SFARI_Genes-gene_symbol
Caption: rates across these varied models and tissue sources (Fig. 1d, Extended Data Fig. 2, **Supplementary Table 1**)
Genes (72): AHI1, AMBRA1, ANK2, ARHGAP32, ARHGAP33, ARID1B, BCL11A, CACNA1C, CACNA1G, CACNA1H, CADPS2, CELF4, CELF6, CHD5, CHD8, CNTNAP4, CTNNB1, CTNND2, DAB1, DEAF1, DMD, DSCAM, DYRK1A, EXT1, FEZF2, FOXP1, FOXP2, GAP43, GLRA2, GRID1, GRID2, GRPR, GSK3B, HOMER2, HTR3A, KCNQ2, KMT2A, MDGA2, MECP2, MET, NF1, NLGN1, NLGN2, NLGN3, NPAS2, NRCAM, NRG1, NUAK1, OPHN1, OXTR, P2RX4, PLPPR4, POU3F2, PVALB, RAPGEF4, RBFOX2, RPS6KB1, SETD5, SHANK2, SLC16A8, SLC4A10, SRRM4, SYN3, SYNGAP1, TAOK2, TBR1, TBX1, TCF4, TRIO, TRPC6, TSC1, USP7

Column: NIHMS1546836-supplement-sup_tables.xls-Supp_Table_5-Mouse_SFARI_Genes-hsapien_homolog
Caption: rates across these varied models and tissue sources (Fig. 1d, Extended Data Fig. 2, **Supplementary Table 1**)
Genes (71): AHI1, AMBRA1, ANK2, ARHGAP32, ARHGAP33, ARID1B, BCL11A, CACNA1C, CACNA1G, CACNA1H, CADPS2, CELF4, CELF6, CHD5, CHD8, CNTNAP4, CTNNB1, CTNND2, DAB1, DEAF1, DMD, DSCAM, DYRK1A, EXT1, FEZF2, FOXP2, GAP43, GLRA2, GRID1, GRID2, GRPR, GSK3B, HOMER2, HTR3A, KCNQ2, KMT2A, MDGA2, MECP2, MET, NF1, NLGN1, NLGN2, NLGN3, NPAS2, NRCAM, NRG1, NUAK1, OPHN1, OXTR, P2RX4, PLPPR4, POU3F2, PVALB, RAPGEF4, RBFOX2, RPS6KB1, SETD5, SHANK2, SLC16A8, SLC4A10, SRRM4, SYN3, SYNGAP1, TAOK2, TBR1, TBX1, TCF4, TRIO, TRPC6, TSC1, USP7
